Paper: PMC9279674
Gene lists read by software from the paper's tables and supplementary files (Rummagene). Names were converted to human gene symbols, whatever the organism studied; row order is not kept.

Column: Data_Sheet_1.docx-0-Genes; Data_Sheet_1.docx-7-Hub_genes
Caption: positive control and the 2–ΔΔCt method was used. The primer details were shown in **Supplementary Table 1**  Click here for additional data file
Genes (10): NOS3 SNAI1 NAMPT LEPR IL6 CDKN2A JUN NQO1 PTGS2 CDKN1A

Column: Data_Sheet_1.docx-1-Gene_symbol
Caption: positive control and the 2–ΔΔCt method was used. The primer details were shown in **Supplementary Table 1**  Click here for additional data file
Genes (26): SLC2A14 DUOX2 PTGS2 NQO1 TRIB3 GDF15 ZFP36 TNFAIP3 IL6 DPP4 JUN SLC2A3 DUOX1 CDKN2A ALOX15 CDKN1A TXNRD1 CXCL2 NNMT CHAC1 PROM2 SOCS1 HBA1 HIC1 ENPP2 RGS4

Column: Data_Sheet_1.docx-3-Gene_symbol
Caption: positive control and the 2–ΔΔCt method was used. The primer details were shown in **Supplementary Table 1**  Click here for additional data file
Genes (29): DACT1 CDKN1A TLR9 ZC3H12A TCIRG1 NQO1 NAMPT SNAI1 CD4 NOS3 CXCR4 MAP1S IL11 CDKN2A LMX1B PTGER2 THBS2 LEPR RAC3 CLEC11A LAMP3 KIF25 TBC1D10C RASIP1 BOK PLCE1 IL6 SPHK1 TRIB3
